Source: Rummagene, which extracts columns of genes from supplementary tables. Genes are given as human symbols even where the study used another organism, and not in the table's order.

Genes (7): CACNA2D2, CISH, CYP11B2, DOCK3, MAPKAPK3, PAWR, SLC28A3
Column: ijms-22-05852.nxml--Genes_Containing_SNP
Caption: SNPs associated with early or late mortality or in linkage disequilibrium with those SNPs (**Table 3**)  List of the proteins associated with mortalityADAP2ANKFN1ANKHARIH1ASIC2ATAD5C3orf18C6orf170CACNA2D2CISHCRLF3CYP11B2DOCK3DPYDEHMT1FERGMLGPR158GREM2HECTD4HEMK1IFIT1BKPTNLBPLIPAMAPKAPK3NAPANCKAP5NLNOSCP1PAWRPPFIA2PTPN11RBFOX1RPL6RNF135SLC15A1SLC28A3SLFN13SLFN12LSYNCSYT1TRAFD1U6WDR85

Genes (44): ADAP2, ANKFN1, ANKH, ARIH1, ASIC2, ATAD5, C3orf18, CACNA2D2, CISH, CRLF3, CYP11B2, DOCK3, DPH7, DPYD, EHMT1, FER, GML, GPR158, GREM2, HECTD4, HEMK1, IFIT1B, KPTN, LBP, LIPA, MAPKAPK3, NAPA, NCKAP5, NLN, OSCP1, PAWR, PPFIA2, PTPN11, RBFOX1, RNF135, RPL6, SLC15A1, SLC28A3, SLFN12L, SLFN13, SYNC, SYT1, TBC1D32, TRAFD1
Column: ijms-22-05852.nxml--HGNC_Symbol

Paper: PMC8198806
